Paper: PMC13811929 (part 1 of 2)
Source: Rummagene, which extracts columns of genes from supplementary tables. Genes are given as human symbols even where the study used another organism, and not in the table's order.

Column: Table_1.docx-0-Gene_Symbol
Genes (147): ACTB, ACTN1, ACTN4, ACTR2, ACTR3, AIF1, ALDOB, ALDOC, ANXA5, APEX1, APP, ARSB, ASAH1, ASTN2, ATP6V1A, ATP6V1B2, ATP6V1E1, BCAN, BPGM, C2, C4A, C5, C6, CALB1, CALM1, CAPN1, CAPN11, CAPN2, CAPNS1, CASP3, CAST, CAT, CD163, CFB, CFI, CFL1, CFP, CHI3L1, CNTN1, CNTN4, COX6B1, CTSD, CTSG, CTSL, CTSO, CTSV, DDR2, ECI1, ENO1, EZH2, FCN3, FGG, FLNA, G6PD, GALC, GDI2, GFAP, GNS, GPI, GSR, GSTO1, H2AC20, HK2, HMGB1, HSP90AA1, HSP90AB1, HSPA1A, HSPA8, IDH1, IDS, IGF1, INA, ITIH4, KLKB1, LCN2, LDHA, MANBA, MAP1A, MAP1B, MAP2, MECP2, MFAP2, MMP14, MMP17, MMP3, MMP8, MMP9, NEFL, NLGN1, NLGN3, NPC2, NRG3, OMG, ORM1, ORM2, PARK7, PCDH9, PDGFRA, PFN1, PGAM1, PGD, PGK1, PKM, PLG, PLOD3, PPIA, PPP1CC, PPP2CA, PRDX1, PRDX3, PRDX5, PRL, PSME1, PSME2, PTPA, PYGL, RAB11A, RAB1B, RAB5C, RELN, SEMA6A, SERPINA3, SET, SEZ6, SFTPD, SLC18A2, TALDO1, TLN1, TNR, TPP1, TREM2, TRHDE, TUBA1A, TUBB, UBA1, UBE2K, UBE2N, UCHL1, VCAN, VCL, VEGFC, VIM, WIF1, XRCC5, YWHAB, YWHAQ, YWHAZ

Column: Table_2.xlsx-sample_key-Unnamed_1
Genes (16): BRAF, C12orf57, C2, C3, C4A, C5, C7, C9, LZTR1, MRAS, NRAS, PTPN11, RAF1, RIT1, SOS1, SOS2

Column: Table_2.xlsx-edgeR_results-Unnamed_68
Genes (2137): A1BG, A2M, A2ML1, A4GALT, AARS1, ABCA2, ABHD14A, ABI2, ABI3BP, ACAN, ACE, ACHE, ACLY, ACO2, ACOX1, ACP1, ACP2, ACTB, ACTC1, ACTN1, ACTN4, ACTR2, ACTR3, ACVR1, ACVR1B, ACVR2B, ACYP1, ACYP2, ADA2, ADAM10, ADAM11, ADAM15, ADAM17, ADAM22, ADAM23, ADAM28, ADAM9, ADAMDEC1, ADAMTS1, ADAMTS16, ADAMTS2, ADAMTS4, ADAMTS8, ADAMTSL2, ADAMTSL3, ADCYAP1, ADCYAP1R1, ADD2, ADGRA3, ADGRB1, ADGRB2, ADGRB3, ADGRE5, ADGRL1, ADGRL2, ADGRL3, ADH5, ADIPOQ, ADIRF, ADISSP, ADM, AEBP1, AFM, AGA, AGRN, AGT, AHCY, AHNAK, AHSG, AIF1, AJAP1, AK1, AK2, AKAP12, AKR1A1, AKR1B1, ALAD, ALB, ALCAM, ALDH1A1, ALDH9A1, ALDOA, ALDOB, ALDOC, ALOX12B, ALPL, AMBP, AMPH, AMY1B, ANG, ANGPT2, ANGPTL1, ANGPTL2, ANGPTL4, ANGPTL7, ANK1, ANK2, ANP32A, ANPEP, ANTXR1, ANXA1, ANXA11, ANXA2, ANXA3, ANXA4, ANXA5, ANXA6, ANXA7, ANXA8, AOC3, AP1B1, AP2A1, AP2B1, APCS, APEH, APEX1, APLP1, APLP2, APMAP, APOA1, APOA2, APOA4, APOB, APOC2, APOC3, APOD, APOE, APOF, APOH, APOL1, APOM, APP, AQP4, ARF3, ARG1, ARHGAP1, ARHGDIA, ARHGDIB, ARHGEF1, ARMH4, ARPC1B, ARPC2, ARPC4, ARPC5, ARSA, ARSB, ARSG, ART3, ASAH1, ASGR2, ASPH, ASPRV1, ASRGL1, ASS1, ASTN1, ASTN2, ATF6B, ATIC, ATOX1, ATP1A1, ATP1A2, ATP1A3, ATP1B1, ATP1B2, ATP1B3, ATP2B2, ATP5F1A, ATP5F1B, ATP5MC1, ATP6AP1, ATP6AP2, ATP6V1A, ATP6V1B2, ATP6V1E1, ATRN, ATRNL1, AVP, AXL, AZGP1, AZU1, B2M, B3GALNT1, B3GNT2, B3GNT7, B3GNT8, B3GNT9, B4GALNT1, B4GALNT4, B4GALT1, B4GALT3, B4GAT1, BACE1, BAMBI, BASP1, BCAM, BCAN, BCAP31, BCHE, BDNF, BGN, BIN1, BIN2, BLMH, BLVRA, BLVRB, BMP1, BMP6, BMPR2, BOC, BPGM, BPI, BPNT2, BPTF, BRINP1, BSG, BST1, BTD, BTN2A1, BTN3A3, C11orf87, C16orf89, C1QA, C1QB, C1QBP, C1QC, C1QL1, C1QL2, C1QL3, C1QTNF1, C1QTNF3, C1QTNF4, C1QTNF5, C1R, C1RL, C1S, C2, C3, C4A, C4BPA, C4BPB, C4orf54, C5, C6, C7, C8A, C8B, C8G, C9, CA1, CA10, CA11, CA2, CA3, CA4, CAB39, CACHD1, CACNA2D1, CACNA2D2, CACNA2D3, CACYBP, CADM1, CADM2, CADM3, CADM4, CALB1, CALB2, CALM1, CALML3, CALML5, CALR, CALU, CALY, CAMK2A, CAMK2B, CAMK2D, CAMK4, CAMP, CANT1, CANX, CAP1, CAPG, CAPN1, CAPN11, CAPN2, CAPNS1, CAPZA1, CAPZA2, CAPZB, CARTPT, CASP14, CAST, CAT, CBLN1, CBLN2, CBLN3, CBLN4, CBR1, CBX1, CBX3, CCDC126, CCER2, CCK, CCL14, CCL16, CCL2, CCN2, CCN3, CCT5, CCT6A, CCT7, CCT8, CD109, CD14, CD163, CD177, CD200, CD209, CD248, CD27, CD276, CD300LF, CD302, CD320, CD33, CD44, CD46, CD48, CD55, CD58, CD59, CD5L, CD74, CD84, CD8A, CD9, CD93, CD99, CD99L2, CDA, CDC37, CDC42, CDH1, CDH10, CDH11, CDH13, CDH15, CDH2, CDH20, CDH22, CDH23, CDH3, CDH4, CDH5, CDH6, CDH7, CDH8, CDH9, CDHR5, CDSN, CDV3, CEACAM1, CEACAM6, CEL, CELSR2, CEMIP, CEND1, CETP, CFB, CFD, CFH, CFHR1, CFHR2, CFHR3, CFHR4, CFHR5, CFI, CFL1, CFP, CGA, CGREF1, CHAD, CHGA, CHGB, CHI3L1, CHI3L2, CHID1, CHIT1, CHL1, CHMP4B, CHPF, CHRD, CHRDL1, CHST10, CHST12, CHST14, CHST15, CHST3, CHST8, CILP, CKAP4, CKB, CKMT1A, CLEC11A, CLEC14A, CLEC3B, CLIC1, CLIC4, CLIC6, CLMP, CLN5, CLSTN1, CLSTN2, CLSTN3, CLTC, CLU, CLUL1, CMPK1, CNDP1, CNDP2, CNPY2, CNPY3, CNR1, CNTFR, CNTN1, CNTN2, CNTN3, CNTN4, CNTN5, CNTN6, CNTNAP2, CNTNAP3, CNTNAP4, CNTNAP5, COCH, COL11A1, COL11A2, COL12A1, COL14A1, COL15A1, COL16A1, COL18A1, COL1A1, COL1A2, COL21A1, COL28A1, COL2A1, COL3A1, COL4A1, COL4A2, COL5A1, COL5A2, COL5A3, COL6A1, COL6A2, COL6A3, COLEC11, COLEC12, COMP, COPB2, COPE, CORO1A, CORO1B, CORO1C, COTL1, COX6B1, CP, CPA4, CPAMD8, CPB1, CPB2, CPD, CPE, CPLX2, CPM, CPN1, CPN2, CPNE1, CPPED1, CPQ, CPVL, CPXM1, CPXM2, CR1, CRB2, CREG1, CRELD1, CRELD2, CRHBP, CRIM1, CRIP1, CRISP2, CRISP3, CRK, CRKL, CRP, CRTAC1, CRYM, CRYZ, CSE1L, CSF1, CSF1R, CSF2RA, CSMD2, CSPG4, CSPG5, CSRP1, CST1, CST3, CST4, CST6, CSTA, CSTB, CTBS, CTHRC1, CTSA, CTSB, CTSC, CTSD, CTSF, CTSG, CTSH, CTSL, CTSO, CTSS, CTSV, CTSZ, CUTA, CX3CL1, CXADR, CXCL10, CXCL12, CXCL16, CYB5A, CYCS, CYRIB, CYTL1, DAG1, DARS1, DBH, DBI, DBNL, DCBLD1, DCBLD2, DCC, DCD, DCHS1, DCK, DCN, DCPS, DCTN1, DCXR, DDAH1, DDAH2, DDB1, DDI2, DDOST, DDR1, DDR2, DDT, DDX17, DDX39B, DEFA1, DEFB1, DES, DGCR2, DHX15, DIAPH1, DIPK1C, DIPK2B, DKK3, DLD, DLK2, DLST, DMKN, DNAJA2, DNAJB11, DNAJB2, DNAJC3, DNAJC8, DNASE1, DNASE2, DNER, DNM1, DPEP2, DPP10, DPP3, DPP4, DPP6, DPP7, DPT, DPYSL2, DRAXIN, DSC1, DSC2, DSC3, DSCAM, DSCAML1, DSG1, DSG2, DSP, DSTN, DYNC1H1, DYNLL1, DYNLL2, EBI3, ECI1, ECM1, ECM2, ECRG4, EDIL3, EDN3, EEA1, EEF1A1, EEF1B2, EEF1G, EEF2, EFCAB14, EFEMP1, EFEMP2, EFHD2, EFNA1, EFNA5, EFNB1, EFNB2, EFNB3, EGFLAM, EGFR, EHD1, EHD2, EIF3B, EIF3CL, EIF3L, EIF4A1, EIF4B, EIF4G1, EIF5A, EIF6, ELOB, EMILIN1, EMILIN2, EMILIN3, ENDOD1, ENG, ENO1, ENO2, ENOPH1, ENPP1, ENPP2, ENPP4, ENPP5, ENPP6, ENTPD6, EPB41, EPB41L2, EPB41L3, EPDR1, EPHA10, EPHA2, EPHA4, EPHA5, EPHA6, EPHA7, EPHB2, EPHB3, EPHB4, EPHB6, EPPK1, ERAP1, ERAP2, ERBB2, ERBB3, ERBB4, ERO1A, ERP29, ERP44, ESAM, ESD, ESM1, EVL, EVPL, EWSR1, EXT1, EXT2, EXTL2, EXTL3, EZR, F10, F11, F12, F13A1, F13B, F2, F3, F5, F9, FABP3, FABP4, FABP5, FABP6, FABP7, FAH, FAIM2, FAM171A1, FAM20A, FAM20B, FAM20C, FAM234B, FAM3A, FAM3B, FAM3C, FAP, FASN, FAT1, FAT2, FBLN1, FBLN2, FBLN5, FBLN7, FBN1, FBN2, FBP1, FCER2, FCGBP, FCGR2A, FCGR3A, FCGR3B, FCMR, FCN3, FDPS, FERMT3, FETUB, FGA, FGB, FGFBP2, FGFR1, FGFR2, FGFR3, FGG, FGL1, FGL2, FH, FHL1, FIBIN, FJX1, FKBP1A, FKBP2, FKBP4, FKBP7, FLG, FLG2, FLII, FLNA, FLNB, FLNC, FLRT1, FLRT2, FLRT3, FLT4, FMOD, FN1, FNBP1, FNDC1, FNDC4, FOLH1, FOLR1, FOLR2, FOLR3, FRAS1, FREM2, FRRS1, FRRS1L, FRZB, FSCN1, FSTL1, FSTL3, FSTL4, FSTL5, FTH1, FTL, FUCA1, FUCA2, FXYD1, FXYD6, FZD1, FZD7, FZD9, G6PD, GAA, GABARAP, GABARAPL1, GABARAPL2, GABBR1, GALC, GALM, GALNS, GALNT1, GALNT10, GALNT11, GALNT13, GALNT16, GALNT17, GALNT18, GALNT2, GALNT4, GALNT5, GALNT6, GALNT7, GANAB, GAP43, GAPDH, GAPDHS, GAS6, GASK1A, GASK1B, GBA1, GBP1, GC, GCSH, GDA, GDF11, GDF15, GDI1, GDI2, GFAP, GFRA1, GFRA2, GFRA3, GGCT, GGH, GGT5, GGT7, GIMAP4, GLA, GLDN, GLG1, GLO1, GLOD4, GLRX, GLUD1, GLUL, GM2A, GMFB, GMFG, GNAI2, GNB1, GNB2, GNPDA1, GNPDA2, GNPTG, GNS, GOLIM4, GOLM1, GOLM2, GOT1, GOT2, GP1BA, GPC1, GPC4, GPC6, GPI, GPLD1, GPNMB, GPR180, GPR37, GPR37L1, GPRIN1, GPX3, GRB2, GRIA2, GRIA4, GRN, GSDMA, GSN, GSR, GSS, GSTM1, GSTM3, GSTO1, GSTP1, GUSB, GYG1, GZMK, H1-10, H1-2, H1-3, H1-4, H1-5, H2AC20, H2AC21, H2BC12, H3C15, H4C1, H6PD, HAAO, HABP2, HAGH, HAL, HAPLN1, HAPLN2, HAPLN4, HARS1, HAVCR2, HBEGF, HCK, HCLS1, HDGF, HDGFL3, HDHD2, HEBP2, HEG1, HEPACAM, HEXA, HEXB, HGFAC, HHIP, HLA-A, HLA-B, HLA-C, HLA-DPA1, HLA-DPB1, HLA-DRA, HLA-DRB1, HLA-E, HMCN1, HMGA1, HMGB1, HMGB2, HMGN1, HMOX1, HMOX2, HNRNPA1L3, HNRNPA2B1, HNRNPAB, HNRNPC, HNRNPD, HNRNPDL, HNRNPF, HNRNPH1, HNRNPK, HNRNPL, HNRNPM, HNRNPR, HNRNPU, HNRNPUL2, HP, HPRT1, HPX, HRG, HS6ST1, HS6ST3, HSD17B4, HSP90AA1, HSP90AB1, HSP90B1, HSPA13, HSPA1A, HSPA2, HSPA4, HSPA4L, HSPA5, HSPA8, HSPA9, HSPB1, HSPD1, HSPE1, HSPG2, HSPH1, HTRA1, HYI, HYOU1, ICAM1, ICAM2, ICAM3, ICAM5, ICOSLG, IDE, IDH1, IDS, IDUA, IFI16, IFI30, IFIT1, IFIT3, IFNAR1, IFNAR2, IGF1, IGF2, IGF2R, IGFALS, IGFBP1, IGFBP2, IGFBP3, IGFBP4, IGFBP5, IGFBP6, IGFBP7, IGFBPL1, IGLL1, IGLL5, IGLON5, IGSF1, IGSF11, IGSF21, IGSF8, IL18BP, IL1R2, IL1RAP, IL1RAPL1, IL1RN, IL36G, IL6R, IL6ST, ILF2, ILF3, INA, INAFM1, INHBA, IQGAP1, ISG15, ISLR, ISLR2, ISYNA1, ITGAM, ITGB1, ITGB2, ITGB4, ITGBL1, ITIH1, ITIH2, ITIH3, ITIH4, ITIH5, ITM2B, ITM2C, IVL, JAG1, JAG2, JAM2, JAM3, JAML, JCHAIN, JPT1, JUP, KARS1, KCNMA1, KCTD12, KDR, KHSRP, KIAA0319, KIAA0319L, KIAA1549L, KIF20B, KIF5B, KIT, KLK10, KLK11, KLK6, KLK7, KLK9, KLKB1, KNG1, KPRP, KREMEN1, L1CAM, LAIR1, LAIR2, LAMA1, LAMA2, LAMA4, LAMA5, LAMB1, LAMB2, LAMC1, LAMC3, LAMP1, LAMP2, LAMP5, LAMTOR3, LAP3, LASP1, LAYN, LBP, LCAT, LCN1, LCN2, LCP1, LDHA, LDHB, LDLR, LDLRAD2, LDLRAD3, LECT2, LFNG, LGALS1, LGALS3, LGALS3BP, LGALS7, LGI1, LGMN, LHPP, LIFR, LILRA2, LILRA3, LILRB1, LILRB4, LINGO1, LINGO3, LMAN1, LMAN2, LMAN2L, LMNA, LMNB1, LMNB2, LNPEP, LOXL1, LOXL3, LPA, LPL, LRFN5, LRG1, LRIG1, LRIG2, LRP1, LRP11, LRP1B, LRP2, LRP4, LRP8, LRPAP1, LRRC4, LRRC4B, LRRC4C, LRRFIP1, LRRN1, LRRTM2, LRTM2, LSAMP, LSM2, LSP1, LSR, LTA4H, LTBP1, LTBP2, LTBP3, LTBP4, LTF, LUM, LUZP2, LXN, LY6E, LY6H, LY75, LY86, LY96, LYNX1, LYPD1, LYVE1, LYZ, MACROH2A1, MAG, MAMDC2, MAN1A1, MAN1A2, MAN1B1, MAN1C1, MAN2A1, MAN2A2, MAN2B1, MAN2B2, MANBA, MANEA, MANEAL, MANF, MANSC1, MAP1A, MAP1B, MAP1LC3B2, MAP2, MAP2K1, MAP4, MAP6, MAPK1, MAPK14, MAPRE1, MAPT, MARCKS, MARCO, MASP1, MAT2A, MATN2, MATN3, MATR3, MB, MBL2, MCAM, MCFD2, MDGA1, MDGA2, MDH1, MDH2, MDK, ME1, MEGF10, MEGF8, MEGF9, MELTF, MEPE, MERTK, MESD, MET, METAP2, METRN, METRNL, MFAP2, MFAP4, MFAP5, MFRP, MGAT1, MGAT2, MGAT3, MGAT4A, MGAT5, MGP, MIA, MIA3, MIEN1, MIF, MILR1, MINPP1, MLEC, MME, MMP14, MMP15, MMP17, MMP19, MMP2, MMP3, MMP8, MMP9, MMRN1, MMRN2, MNDA, MOG, MPO, MPP1, MPZ, MPZL1, MRC1, MRC2, MSLN, MSN, MST1, MSTN, MT1E, MT2A, MT3, MTAP, MTPN, MUC19, MUCL1, MVP, MX1, MXRA7, MXRA8, MYDGF, MYH14, MYH9, MYL12B, MYL6, MYLK, MYO1F, MYOC, MYRF, MZB1, NACA, NAGA, NAGK, NAGLU, NAGPA, NAMPT, NAP1L4, NAPA, NAXE, NBL1, NCAM1, NCAM2, NCAN, NCCRP1, NCF2, NCF4, NCSTN, NDNF, NDRG2, NDRG4, NDST1, NDST2, NECTIN1, NECTIN2, NECTIN3, NEFL, NEFM, NEGR1, NELL1, NELL2, NENF, NEO1, NETO1, NEU1, NFASC, NGFR, NHERF1, NHLRC3, NICOL1, NID1, NID2, NIF3L1, NIPSNAP3A, NIT2, NLGN1, NLGN2, NLGN3, NLGN4X, NME1, NME2, NME3, NOMO3, NOTCH1, NOTCH2, NOTCH2NLB, NOTCH3, NPC1, NPC2, NPDC1, NPEPPS, NPM1, NPPA, NPPC, NPTN, NPTX1, NPTX2, NPTXR, NPY, NQO2, NRCAM, NRDC, NRG3, NRN1, NRP1, NRP2, NRSN2, NRXN1, NRXN2, NRXN3, NSF, NSFL1C, NSG1, NT5C3A, NT5E, NTM, NTNG1, NTNG2, NTRK2, NTRK3, NUCB1, NUCB2, NUCKS1, NUCLEOLIN, NUDC, NUDT3, NUDT5, NUTF2, NXPH1, NXPH3, OAF, OBP2A, OBP2B, OGN, OLA1, OLFM1, OLFM2, OLFM3, OLFM4, OLFML1, OLFML2A, OLFML2B, OLFML3, OLR1, OMD, OMG, OPALIN, OPCML, ORM1, ORM2, OS9, OSCAR, OSMR, OTUB1, OXR1, OXSR1, OXT, P4HB, PA2G4, PABPC1, PACSIN1, PADI4, PAFAH1B3, PAICS, PALM, PAM, PAMR1, PAPLN, PAPPA2, PARK7, PARP1, PBXIP1, PCBP1, PCBP2, PCDH1, PCDH10, PCDH12, PCDH17, PCDH7, PCDH8, PCDH9, PCDHA11, PCDHAC2, PCDHB15, PCDHGA11, PCDHGA4, PCDHGC3, PCDHGC5, PCMT1, PCOLCE, PCP4, PCSK1, PCSK1N, PCSK2, PCSK6, PCSK9, PCYOX1, PDCD1LG2, PDCD5, PDCD6IP, PDGFA, PDGFB, PDGFD, PDGFRA, PDGFRB, PDGFRL, PDIA3, PDIA4, PDIA6, PDXK, PDYN, PEA15, PEBP1, PEBP4, PECAM1, PENK, PEPD, PF4, PFKL, PFN1, PFN2, PGAM1, PGD, PGK1, PGLS, PGLYRP1, PGLYRP2, PGM1, PGM2, PGRMC1, PI16, PIGR, PIK3IP1, PILRA, PIP, PITHD1, PITPNA, PKDCC, PKM, PKP1, PLA1A, PLA2G15, PLA2R1, PLAUR, PLBD1, PLBD2, PLD3, PLD4, PLEC, PLEK, PLEKHB1, PLG, PLOD1, PLOD2, PLOD3, PLS3, PLTP, PLXDC1, PLXDC2, PLXNA1, PLXNA2, PLXNA4, PLXNB1, PLXNB2, PLXNB3, PLXND1, PMCH, PMP2, PNN, PNOC, PNP, PODN, PODXL2, POF1B, POFUT2, POFUT4, POMC, POMGNT1, PON1, POSTN, PPA1, PPBP, PPIA, PPIB, PPIC, PPIF, PPL, PPM1L, PPP1CC, PPP1R7, PPP2CA, PPP3CA, PPP5C, PPT1, PRAP1, PRCP, PRDX1, PRDX2, PRDX3, PRDX4, PRDX5, PRDX6, PRELP, PREP, PRG2, PRG4, PRKAR1A, PRKCSH, PRL, PRNP, PROC, PROCR, PROS1, PROZ, PRRT1, PRRT2, PRRT3, PRSS1, PRSS2, PRSS23, PRSS8, PSAP, PSAT1, PSMA1, PSMA2, PSMA3, PSMA4, PSMA5, PSMA6, PSMA7, PSMB1, PSMB2, PSMB3, PSMB4, PSMB6, PSMB7, PSMB8, PSMC3, PSMC4, PSMC5, PSMD1, PSMD3, PSME1, PSME2, PTBP1, PTGDS, PTGES3, PTGR1, PTK7, PTN, PTPA, PTPN6, PTPRC, PTPRD, PTPRF, PTPRG, PTPRJ, PTPRK, PTPRM, PTPRN, PTPRN2, PTPRR, PTPRS, PTPRT, PTPRU, PTPRZ1, PTX3, PVALB, PVR, PXDN, PYCARD, PYGL, QDPR, QPCT, QSOX1, QSOX2, RAB10, RAB11A, RAB14, RAB1A, RAB1B, RAB2A, RAB3D, RAB5C, RAB6A, RAB7A, RAB8B, RAC2, RACK1, RAD23A, RAD23B, RAN, RANBP1, RAP1B, RARRES1, RARRES2, RARS1, RBBP4, RBM8A, RBMXL2, RBP4, RCN1, RCN2, RCSD1, RDX, RECK, REG1A, REG3A, RELN, RELT, RETN, REXO2, RGMA, RGMB, RGN, RHOA, RIDA, RNASE1, RNASE2, RNASE3, RNASE4, RNASE6, RNASE7, RNASET2, RNF13, RNF149, RNF167, RNH1, RNPEP, ROBO1, ROBO2, ROBO4, ROR1, RPA1, RPH3A, RPIA, RPL18, RPL18A, RPL23A, RPL30, RPL31, RPL6, RPL7, RPLP0, RPLP2, RPN2, RPS11, RPS2, RPS23, RPS25, RPS26, RPS3, RPS3A, RPS4X, RPS8, RPS9, RPSA2, RSU1, RTBDN, RTN1, RTN4, RTN4R, RTN4RL1, RTN4RL2, S100A1, S100A10, S100A11, S100A12, S100A13, S100A4, S100A6, S100A7, S100A8, S100A9, S100B, S100P, S1PR1, SAA1, SAA2, SAA4, SAMHD1, SARAF, SARS1, SBSN, SBSPON, SCAMP1, SCG2, SCG3, SCG5, SCIN, SCN1B, SCN2B, SCN3B, SCN4B, SCPEP1, SCRG1, SCRN1, SCUBE1, SCUBE2, SDC2, SDCBP, SDF4, SDK1, SDK2, SECTM1, SEL1L, SELENBP1, SELENOF, SELENOM, SELENOP, SELL, SELPLG, SEMA3A, SEMA3B, SEMA3C, SEMA3D, SEMA3F, SEMA3G, SEMA4A, SEMA4B, SEMA4C, SEMA4D, SEMA5A, SEMA6A, SEMA6B, SEMA6C, SEMA6D, SEMA7A, SEPTIN6, SEPTIN7, SERBP1, SERPINA1, SERPINA10, SERPINA12, SERPINA3, SERPINA4, SERPINA5, SERPINA6, SERPINA7, SERPINB1, SERPINB10, SERPINB12, SERPINB13, SERPINB2, SERPINB3, SERPINB4, SERPINB5, SERPINB6, SERPINB8, SERPINB9, SERPINC1, SERPIND1, SERPINE1, SERPINE2, SERPINF1, SERPINF2, SERPING1, SERPINI1, SET, SEZ6, SEZ6L, SEZ6L2, SF3A1, SF3B6, SFN, SFPQ, SFRP1, SFRP4, SFTPD, SGCE, SGSH, SH3BGRL, SH3BGRL3, SHBG, SHISA4, SHISA5, SHISA6, SHISA7, SIAE, SIGLEC14, SIGLEC7, SIL1, SIRPA, SKAP2, SKP1, SLC12A2, SLC12A5, SLC1A2, SLC22A17, SLC24A2, SLC38A10, SLC38A6, SLC39A10, SLC39A12, SLC3A2, SLC4A1, SLC5A5, SLC6A1, SLC8A1, SLC8A2, SLIT1, SLITRK1, SLITRK2, SLITRK3, SLITRK4, SLITRK5, SLITRK6, SLPI, SMOC1, SMPDL3A, SMPDL3B, SNCA, SNCB, SNCG, SND1, SNED1, SNRPB, SNRPD2, SNRPD3, SNX6, SOD1, SOD2, SOD3, SORCS1, SORCS3, SORL1, SORT1, SPARC, SPARCL1, SPINK1, SPINK5, SPINT1, SPOCK1, SPOCK2, SPOCK3, SPON1, SPON2, SPP1, SPRING1, SPRN, SPRR1B, SPRR2A, SPRR2D, SPTA1, SPTAN1, SPTB, SPTBN1, SQSTM1, SRGN, SRPRA, SRPX, SRPX2, SRSF1, SRSF2, SRSF7, SSB, SSC5D, SST, ST13, ST3GAL6, ST6GAL1, ST6GAL2, ST6GALNAC1, ST8SIA3, ST8SIA4, ST8SIA5, STAB1, STAM, STAT1, STATH, STC1, STC2, STIP1, STK4, STMN1, STMN3, STRAP, STX12, STX1B, STX7, SUB1, SUCO, SULF2, SUMF1, SUMF2, SUMO2, SUSD5, SV2B, SV2C, SVEP1, SYNCRIP, SYT1, SYT11, SYT2, TAC1, TAF15, TAF6L, TAFA1, TAFA2, TAFA5, TAGLN, TAGLN2, TAGLN3, TALDO1, TARS1, TBCA, TCEAL6, TCN1, TCN2, TCP1, TDRD6, TENM1, TENM2, TENM3, TF, TFF1, TFPI, TFRC, TGFB1, TGFB2, TGFBI, TGFBR1, TGFBR2, TGFBR3, TGM1, TGM2, TGM3, TGOLN2, THBS1, THBS2, THBS4, THSD4, THSD7A, THUMPD1, THY1, TIE1, TIMP1, TIMP2, TIMP3, TIMP4, TINAGL1, TKFC, TKT, TLN1, TM9SF3, TMED10, TMED4, TMED7, TMEFF1, TMEFF2, TMEM109, TMEM130, TMEM132A, TMEM132B, TMEM132C, TMEM132D, TMEM132E, TMEM248, TMEM25, TMEM59, TMEM59L, TMOD3, TMPO, TMPRSS5, TMSB4X, TNC, TNFAIP6, TNFRSF14, TNFRSF19, TNFRSF1A, TNFRSF1B, TNFRSF21, TNFRSF8, TNFSF12, TNFSF13, TNFSF13B, TNFSF8, TNR, TNXB, TOLLIP, TPBG, TPD52L2, TPI1, TPM1, TPM2, TPM3, TPM4, TPP1, TPPP3, TPR, TPT1, TREM2, TREX2, TRH, TRHDE, TRIL, TSC22D2, TSN, TTN, TTR, TUBA1A, TUBB, TWF1, TWF2, TWSG1, TXN, TXNDC17, TXNDC5, TXNL1, TXNRD1, TXNRD2, TYMP, TYRO3, U2AF2, UBA1, UBB, UBE2D3, UBE2I, UBE2K, UBE2L3, UBE2N, UBE2V1, UBE2V2, UBQLN1, UBQLN2, UCHL1, UFM1, UGGT1, UGP2, ULBP2, UNC5A, UNC5B, UNC5C, UNC5D, UQCC4, USO1, USP14, USP5, UTRN, VAPA, VASN, VASP, VAT1, VAT1L, VAV1, VCAM1, VCAN, VCL, VCP, VDAC1, VEGFA, VEGFC, VEGFD, VGF, VIL1, VIM, VIP, VIT, VLDLR, VMO1, VNN1, VPS26A, VPS26B, VSIG4, VSNL1, VSTM2A, VSTM2B, VTN, VWA1, VWC2, VWF, WARS1, WBP2, WDR1, WFDC1, WFDC2, WFIKKN2, WIF1, WSCD1, XPNPEP1, XRCC5, XRCC6, XXYLT1, XYLT1, XYLT2, YIPF3, YWHAB, YWHAE, YWHAG, YWHAH, YWHAQ, YWHAZ, ZG16, ZP2
